Gene lists read by software from the paper's tables and supplementary files (Rummagene). Names were converted to human gene symbols, whatever the organism studied; row order is not kept.

Genes (49): ADAM12, ADAMTS12, AJUBA, ANGPT2, ANOS1, APOH, ASIC1, ASNS, BMP2, CDH3, CDH6, CEMIP, CHI3L1, COL10A1, COL11A1, COLEC11, CYP39A1, DAPP1, DPP7, EFNA5, EGFL6, ESM1, FAP, FOXQ1, FXYD5, GRIN2B, GRPEL2, HCN1, HNF1B, HSPA13, ICOS, INHBA, KRT80, LEMD1, MFAP2, MMP12, MMP3, MMP7, MSX2, MTHFD2, PDPN, SLC39A6, SLC3A2, SLC7A5, SPP1, TEX10, TMEM185B, TSPYL2, YARS1
Column: 170289.f1.pdf-300-G6PC3

Genes (47): AARSD1, ADSL, AGR2, AKAP5, AP2M1, AP3M1, BCAS1, CASC3, DCPS, DDX54, DDX55, DHX30, DHX57, DIABLO, DVL2, EDEM2, FANCE, GSK3A, INTS5, LIPE, MED20, MEN1, MLF2, MRPL37, ODF2, PDIA6, POLDIP2, REXO2, RHEBL1, RNH1, RPS19BP1, SEH1L, SLC16A9, SLC25A15, SNRNP48, TFAP4, TIMCC, TMEM222, TMEM43, TP53I3, TRAPPC4, UBQLN1, VDAC3, WSB2, ZNF526, ZNF74, ZW10
Column: 170289.f1.pdf-301-AGR3

Genes (49): AACS, ALG3, BUB3, CERS2, COPS7A, CPSF4, DDB1, DDX50, DPF2, ENO1, EXTL2, EZH2, FIBP, GANAB, GMPS, GNS, KATNB1, KPNB1, M6PR, NANP, NAT10, NEU3, NOC4L, NOP14, NOP56, NUMBL, OSBPL10, PA2G4, PAFAH1B2, PHF20, PPP2CA, PSMF1, PWP2, RCC2, RETREG3, RHOT1, RPN2, RPUSD4, RUVBL2, SF3B3, SHMT2, SLC25A39, SLC71A1, SRPRA, SSRP1, STT3A, SYNGAP1, TMEM39B, ZRANB1
Column: 170289.f1.pdf-302-VPS4A

Genes (48): AHCY, ARMC6, CDK4, COQ10A, DTD1, EFTUD2, ESYT1, FTSJ1, G6PC3, G6PD, GART, GPN3, HSPA13, IPO5, JADE3, KLC2, KLHL11, LDHB, MORN4, NMT1, NOC3L, NONO, NSUN5, NT5C3B, OGFOD1, POLD2, PREB, PRMT5, RAN, RUVBL1, SMYD5, TCF7, TEAD4, TEX10, TMEM185B, TOMM34, TPD52L2, TSPYL2, TXNDC5, UNC119B, USP5, UTP4, VARS1, WDR74, XPO5, YARS1, YBX3, ZNF473
Column: 170289.f1.pdf-303-TRIM28

Genes (48): ADAMDEC1, APBB1, AQP8, ARHGAP4, ARNT2, ASIC1, ASNS, BEST4, BMP3, CA1, CA7, CD81, CIBAR1, CLCA1, DNAJC15, EPDR1, FOXA2, FOXQ1, FXYD5, GRB10, GREM2, GRPEL2, GUCA2A, HS6ST2, HSPA12A, ITGA5, LDLRAD3, LRRC19, MTHFD2, MXRA7, MYH11, PADI2, PALM2AKAP2, PITX1, PKIB, PYY, SCGN, SIM2, SLC26A2, SLC26A3, SLC30A10, SLC39A6, SLC3A2, SLC4A4, SST, TGFBI, TM4SF1, TPH1
Column: 170289.f1.pdf-304-DPP7

Genes (49): ABCA8, ABCG2, ADA, ADH1B, AHCYL2, AKR1B10, ANGPTL1, ANO5, ANPEP, C7, CCL23, CEACAM7, CFD, CKB, COL1A1, DES, DUSP26, ECI2, FABP1, GLP2R, GPRASP3, GUCA2B, IL1R2, KCTD14, KLF4, KLHL29, KRT24, MAMDC2, MT1M, MT1X, NEDD4L, PDE9A, PDK4, PGM5, PLAC8, PLAUR, PLP1, PTGDR, RNF152, SCARA5, SHANK2, SMPDL3A, SPIB, STYK1, SULT1A2, TSPAN7, UGT1A8, VSIG2, ZCCHC24
Column: 170289.f1.pdf-305-EZR

Genes (47): ABCA5, ABHD3, ABI3BP, ADGRL3, ASB2, ASPA, C1orf115, CA2, CHGA, CHL1, CLMN, CNTN3, CYFIP2, DST, EDIL3, ENDOD1, FAM107A, FGFR2, FGL2, HPGD, IL27RA, IL6R, ITM2C, KREMEN1, KRT20, LDHD, LIFR, MT1F, MT1H, MYOM1, MYOT, NAP1L2, NCAM1, NOD2, NR3C2, PDCD4, PTPRH, RIN3, SELENOP, SLC2A4, SYTL2, TNFRSF21, TSPAN5, TTLL6, UGDH, UGP2, XKR4
Column: 170289.f1.pdf-306-STMN2

Genes (48): ADHFE1, ARAP3, BCAR3, C21orf91, CERK, COL1A2, CXCL8, ENTPD5, ETFDH, ETHE1, FTH1, GCNT3, GNG7, GPER1, GSN, KLF9, LGALS2, LPAR1, LRRN2, MACROH2A2, MAOA, MATN2, MGLL, MUSK, NAAA, NEGR1, NIN, PLCE1, PLCL2, PPP2R3A, PRPH, RCAN2, RGS9, RMDN2, RPS6KA2, SCN9A, SCNN1B, SELENBP1, SEMA4G, SLC9A2, SLC9A9, SMN1, SRI, SSPN, TMT1A, TP53INP2, VWA5A, ZZEF1
Column: 170289.f1.pdf-307-LGALS4

Genes (48): ACTN1, AFMID, AHI1, AMOT, ARHGAP32, ASRGL1, C12orf75, CBX3, CCL15, CCL20, CDADC1, EPHX2, FAM117A, FEV, GADD45B, GCNT2, GCSH, GFRA2, GNAZ, GPM6B, HBS1L, ITGAE, LDLRAD3, LEF1, MALL, MAP4K4, MT2A, MTM1, NAV1, NDRG2, NUCB2, NUP88, PABIR2, PAPSS2, PBLD, POGLUT2, PPARGC1B, PPAT, RDH5, RETSAT, RGS12, SLC25A23, SLC35A3, SMIM11, STXBP1, STXBP4, TEX30, TFCP2L1
Column: 170289.f1.pdf-308-PKN3

Genes (49): AHCY, ANXA3, ASPH, BTC, CAD, CALD1, CBFB, CDC42EP5, CFTR, DIO2, EPHA2, EPHB2, FOXO1, GART, GNPDA1, GZMB, HILPDA, ITPR1, LAMB3, LIPG, LRIG1, MECOM, MICAL2, MICB, MYC, NAMPT, PELI1, PHLDA1, PIK3AP1, PLAU, PLEKHG6, PRELID2, PRSS22, PSAT1, RAB25, RAB3IP, RELB, RFFL, RNF19B, RUVBL1, RUVBL2, S100A11, SLC2A1, SLC37A1, SORD, SOX4, TKT, TMPRSS3, TMTC2
Column: 170289.f1.pdf-309-KLF6

Genes (49): AHR, ARFGEF3, ASPHD1, AURKA, B3GLCT, BMAL2, C6orf141, CSE1L, EHF, EMP1, ENC1, F12, FAP, FEN1, FOXM1, GALNT6, GAS6, GBP3, GRTP1, GTF2IRD1, HSPH1, IL15, ISG20, LAMC2, LYZ, MMP11, NEK2, NOSTRIN, PHF19, PKDCC, PTPRB, PUS7, RAE1, RFC3, RIPK2, SATB1, SERPINB5, SHMT2, SLC6A20, SOX9, SRPX2, SULT2B1, TC2N, TCN1, TGIF2, TMC7, TRIP13, WNT2, XPOT
Column: 170289.f1.pdf-310-CDK4

Genes (49): AJUBA, ANGPT2, ATP1B1, AXIN2, C2, CDC25B, CEACAM6, CFB, CGAS, COL10A1, COL11A1, COL3A1, CORO2A, CRISPLD2, DUSP14, ECT2, FUT1, GASK1B, HILPDA, HKDC1, HNMT, IFITM2, IFITM3, ITGB6, KIAA1549, KIF2C, KLK10, KRT6B, LRP8, MACC1, MAML3, MTHFD1L, MXRA5, NFE2L3, PDPN, PERP, PLAAT2, PLEKHS1, PMAIP1, RIN2, SCD, SGK1, SLC12A2, SLC6A6, SLCO4A1, TEAD4, TIMP1, TNFRSF12A, TPX2
Column: 170289.f1.pdf-311-RNF43

Genes (49): ACAN, ALDH1A1, ALOX5, ASCL2, CA4, CDH3, CEACAM5, CEMIP, CHI3L1, CLCA4, CLDN1, COL17A1, CREB3L1, CXCL1, CXCL3, DPEP1, ETV4, FABP6, FOXQ1, GIPC2, HNF4G, IFITM1, INHBA, ITLN1, KRT23, KRT80, MMP1, MMP12, MMP3, MMP7, MOB3B, NKD2, PGCKA1, PLA2G4A, PPFIBP2, RGS2, RHOU, S100A2, SLC22A3, SLC7A5, SPINK4, SPP1, TESC, TGFBI, THBS2, TRIB3, TUSC1, VSNL1, ZG16
Column: 170289.f1.pdf-312-PLA2G16

Genes (48): ACTG2, ADAMDEC1, AQP8, ASIC1, ASNS, BCAS1, BGN, CA1, CA2, CDH3, CEACAM7, COLEC11, CRP, DEPP1, FCGBP, FOXF1, FOXQ1, FXYD5, GRB10, GUCA2A, HP, HS6ST2, IL1R2, ITM2C, JCHAIN, LDLRAD3, LGALS4, MAB21L2, MMP3, MS4A12, MYH11, NNMT, NXPE4, PIGR, PITX1, PLAC8, PYY, SDCBP2, SLC39A6, SLC3A2, SPARCL1, SPP1, TCF21, TENT5C, TPSG1, TSPAN1, VIP, VSIG2
Column: 170289.f1.pdf-313-CLCA1

Genes (49): AHCY, ASCL2, CD81, CDK4, CLDN1, CLDN2, COL1A1, COQ10A, DPP7, DTD1, EFTUD2, ESYT1, ETV4, FKBP10, FTSJ1, G6PC3, GART, GPN3, GRPEL2, HSPA13, IPO5, KLC2, LDHB, MORN4, MRGBP, NKD2, NOC3L, NONO, NSUN5, NT5C3B, OGFOD1, PHLDA1, RNF43, SERPINB5, SMYD5, SOX4, TESC, TEX10, TMEM185B, TOMM34, TRIB3, TSPYL2, TXNDC5, UNC119B, UTP4, WDR74, XPO5, YARS1, ZNF473
Column: 170289.f1.pdf-314-KIAA1199

Genes (48): ARMC6, CERS2, DPF2, ENC1, ENO1, EZH2, FIBP, G6PD, GMPS, HSPH1, JADE3, KATNB1, KIF20A, KPNB1, MMP11, NAT10, NEU3, NMT1, NOC4L, NOP14, OSBPL10, PA2G4, POLD2, PPP2CA, PREB, PRMT5, PUS7, RAN, RCC2, RPN2, RUVBL1, RUVBL2, SF3B3, SLC71A1, SLC7A5, SLCO4A1, SOX9, SRPRA, SSRP1, STC2, SYNGAP1, TCF7, TGFBI, TIMP1, TRIM28, USP5, VARS1, YBX3
Column: 170289.f1.pdf-315-KLHL11

Genes (48): AACS, ADSL, ALG3, AP3M1, BUB3, COPS7A, CPSF4, DCPS, DDB1, DDX50, DDX54, DIABLO, EDEM2, EXTL2, GNS, M6PR, MEN1, MLF2, MRPL37, NANP, NOP56, NUMBL, PAFAH1B2, PDIA6, PHF20, POLDIP2, PPM1H, PSMF1, PWP2, RETREG3, RHOT1, RNH1, RPUSD4, SLC25A15, SLC25A39, STT3A, TFAP4, TIMCC, TMEM222, TMEM39B, TMEM43, TNFRSF12A, TRAPPC4, VPS4A, WSB2, ZNF74, ZRANB1, ZW10
Column: 170289.f1.pdf-316-GANAB

Genes (46): AARSD1, AP2M1, BDH1, BOP1, CASC3, CBX2, CPT2, CSE1L, DDX55, DHX30, DHX57, DKC1, DVL2, FANCE, GTF2IRD1, GTF3A, HILPDA, INTS5, IRF4, JAG2, LIPE, MED20, MTHFD2, MXD1, MYC, ODF2, OSBPL7, PAQR8, REXO2, RHEBL1, RPS19BP1, SEH1L, SHMT2, SIM2, SLC12A2, SNRNP48, SNTB1, TEAD4, TGIF1, TGIF2, TOP1MT, TP53I3, TPD52L2, UBQLN1, VDAC3, ZNF526
Column: 170289.f1.pdf-317-GSK3A

Genes (48): ADH1B, BMP2, C1orf115, CA12, CAPN5, CCDC68, CEACAM1, CES2, CLIC5, COXFA4L3, CPM, EPB41L3, FXYD3, GCNT3, GPA33, GPD1L, GPR15LG, GPT, HHLA2, LDHD, MALL, MAOA, MAPK10, MEP1A, MYO1A, PADI2, PAPSS2, PLAC8, PLCE1, SCARA5, SCGN, SDCBP2, SLC16A9, SLC26A2, SLC4A4, SLC9A2, SMIM14, SQOR, SULT1A1, TCEA3, TMEM54, TMPRSS2, TMT1A, TSPAN1, TSPAN7, TST, TUBAL3, VWA5A
Column: 170289.f1.pdf-318-CLEC3B

Genes (44): ACADS, ADAMDEC1, ADH1B, AKAP5, BCAS1, CA1, CA2, CA4, CA7, CEACAM7, CHP2, CLDN23, CLEC3B, EDN3, ENC1, ENTPD5, FAM107A, FCGBP, GPT, GUCA2A, HPGD, HSD17B2, JCHAIN, KLF4, KRT24, LDHD, MYOT, NR3C2, NR5A2, NXPE4, PKIB, PYY, S100A11, SCGN, SCIN, SCNN1B, SLC26A3, SRPX, TEAD4, TSPAN7, UGDH, UGT2B17, VSIG2, ZG16
Column: 170289.f1.pdf-319-HSD11B2

Genes (46): ABHD3, BCAR3, CES2, CLMN, CPT2, DHRS9, DSC2, ETFDH, ETHE1, ETV4, FABP1, FXYD3, GCNT2, GLTP, GNA11, GPA33, GPD1L, HHLA2, HIGD1A, IL1R2, MORC4, MPC1, MRGBP, MTHFD2, MTM1, MYO1A, NEDD4L, PAPSS2, PLAC8, PLCD3, PLPP1, PRDX6, RDH5, RIOK3, SHMT2, SLC1A7, SPIB, SQOR, SRI, STAP2, STMN2, TSPAN1, TST, UGP2, VILL, ZZEF1
Column: 170289.f1.pdf-320-PLCE1

Genes (47): ABCA8, AIF1L, APBB2, BTG3, C1orf115, CA2, CDH3, CIBAR1, CLDN1, CLU, COL11A1, COL1A2, CST6, CTSK, FRMD6, FZD2, GAMT, GJA3, GPR137B, ID2, JAG2, KRT20, LRRC19, MFAP3L, MOCS1, NLRP2, OGFRL1, OSBPL6, PDGFRL, PDPN, PLAGL1, PLG, PSTPIP2, PTGES, RNF144A, SDCBP2, SELENOP, SLC25A37, SLC26A11, SLC4A4, SMAD4, ST6GALNAC2, SULF1, TMEM98, TUBB6, ZC3H12C, ZDHHC2
Column: 170289.f1.pdf-321-AKR1B10

Genes (49): ABHD2, ACP6, ANXA4, C21orf91, CAVIN1, CCDC69, CEACAM1, CENPC, CIRBP, CTC1, CTSC, CTSL, EEPD1, FZD5, GABBR1, GNAS, GOLT1A, H2AJ, HEXIM1, HMG20B, HNF4A, KANK2, KCNE3, MAML2, MYO5A, NAB2, NET1, NKX3-1, NT5C3A, PIAS2, PLS1, PNISR, PTPRG, RNF138, RPRD1A, SGSM1, SLC2A1, SMAD2, SMAD6, SPNS2, STON2, STYX, TAGLN2, TMEM139, TRIM23, TWSG1, UBXN8, ZFP36L2, ZNF630
Column: 170289.f1.pdf-322-SLC39A6

Genes (47): ACTG2, ADAMDEC1, AKR1C3, AMIGO2, AQP8, CA1, CA2, CA4, CD24, CEACAM7, CEMIP, CLCA1, CLCA4, CLRN3, FBLN1, FCGBP, GPX2, HGD, HKDC1, HNMT, IL1R2, ITGB6, JCHAIN, LGR5, LRIG1, LY75, MAB21L2, MMP3, MS4A12, MUC13, MYH11, NXPE4, PMEPA1, POF1B, RASSF6, S100P, SLC22A3, SPARCL1, SPINK4, TGFBI, TMPRSS2, TOX3, TPSG1, VIP, VSIG2, VWF, ZG16
Column: 170289.f1.pdf-323-MAP2K6

Genes (49): BCAS1, CARNMT1, CD109, CD79A, CIAO2A, COLEC11, CPA3, CRP, DCTN4, DDAH1, DDR2, DIO2, E2F8, FOXF1, GLO1, GPCPD1, HMGA2, HP, HPS3, IPO8, ITGAV, ITM2C, LGALS4, MAT2B, MED14, MPC2, PDCD6, PIGR, PLAC8, PRC1, PTP4A1, PYY, QNG1, RAB8B, RANBP9, RBM18, RSPRY1, SDCBP2, SH3D19, SLC7A5, SSR1, STMN3, TGFBR1, TMEM167A, TSPAN1, TSPAN6, UBE2E2, USP38, WWTR1
Column: 170289.f1.pdf-324-TCF21

Genes (49): ACBD5, ACTR2, ADI1, ANKFY1, ANP32E, AP3M1, ARIH2, C17orf75, C1GALT1, CDH1, COMT, COX20, DDI2, DNAJC16, DPY19L4, DYNC1LI1, EBAG9, FAM117B, FASTKD1, FBXO28, FBXO9, FERRY3, GLS, GMCL1, HIGD1A, IFT56, KCMF1, LAMTOR3, MAPKAP1, MEST, MPPE1, MRPS2, NECAP1, PRDX6, PRIM2, PURB, RAB5IF, RAP2C, RBL2, SERPINH1, SGMS2, SLC39A10, SRI, TMEM182, TWSG1, UBASH3B, UBFD1, UPP1, WDFY1
Column: 170289.f1.pdf-325-LMNB1

Genes (49): AFF4, ANKRD29, ATP8B2, CACHD1, CCDC50, CDC50A, CERK, CHST11, CLEC1A, CMTM4, CXADR, CXCL8, DCP2, DNAJC18, DOCK4, EARS2, ECHDC1, ELAPOR1, EPHB4, FBXO7, GDF15, GPNMB, GRAMD2B, HSBP1, KIAA0040, LPXN, MAEA, MAPRE1, MRS2, MTURN, NMD3, NRP1, PAG1, POGLUT2, PPP2R1B, RCAN3, RMND5A, SF3A1, SLC35B4, SMIM8, SP3, STK24, STX3, SYNCRIP, TAGLN2, TIMM17A, TTLL7, UGGT1, ZMAT3
Column: 170289.f1.pdf-326-ZNF148

Genes (48): ABCB1, ACTG2, BEX4, CA1, CA4, CCL19, CLCA1, CLCA4, CNTN1, CXCL13, CXCL5, CYFIP2, CYP39A1, DES, DNM3, DUOX2, FABP3, FCGBP, GNG2, GZMA, HCAR3, HLA-DQB1, HPCAL4, IL24, ISG20, ITLN1, KANK4, LTB, MAB21L2, MMP3, MS4A12, MUC16, MUC2, MYH11, NKX2-3, NUDT11, PELI2, PLPPR4, PWWP3B, SLC40A1, SLC4A8, SPINK4, SRPX, ST6GALNAC1, TENT5C, VAT1L, ZFYVE26, ZG16
Column: 170289.f1.pdf-327-IFRD1

Genes (44): ADAMDEC1, ADTRP, AQP8, ARL14, ASB2, CASQ2, CCL11, CEACAM7, CES3, CHRDL1, CNN1, CXCL1, CXCL11, CXCL8, DHRS9, DUOXA2, FFAR4, FOXF1, GCNT3, GREM1, GUCA2A, HOXD13, IGL, IL1B, JCHAIN, LCN2, LMOD1, MUC4, MYOCD, NR3C2, NXPE1, PCDH18, PI3, PIGR, PLA2G2A, PLAC8, PLN, SCARA5, SLC26A3, SYNM, SYNPO2, TNFRSF17, TRPA1, TSPAN11
Column: 170289.f1.pdf-328-VIP

Genes (46): ATP1A2, BEST2, BTNL8, CCL20, CCL28, CDX2, CEACAM7, CFD, CLC, CLCA1, CLRN3, COL12A1, CXCL3, EDN3, ELAPOR1, FABP1, FHL1, GPX2, HMGCS2, IGK, IL1R2, ITLN1, ITM2C, KRT20, MS4A12, MUC12, MXD1, NEGR1, NOS2, NOX1, PGM5, PTGER4, REG3A, REG4, RHBDL2, RPS4Y1, SLC26A3, SPINK4, SPINK5, SPP1, TACR2, TSPAN1, TTLL6, UGT2B17, UGT8, ZG16
Column: 170289.f1.pdf-329-TPSG1

Genes (45): ADH1C, ASCL2, ATP10B, AZGP1, C9orf152, CDH17, CDHR5, CDX1, CEACAM1, CYP2B6, DDX3Y, DEFA5, DEFA6, DMBT1, DPEP1, EIF1AY, EPS8L3, FUT6, GPA33, GPR15LG, GRM8, GUCY2C, HNF4A, HOXA10, HOXB13, ISX, LCN15, LEFTY1, LGR5, LRRC75A, MEP1A, MUC13, MYH11, PCK1, PLA2G2A, PLCB4, POF1B, PRAC1, PRAP1, REG1A, RETNLB, SI, TNMD, TRIM31, UGT8
Column: 170289.f1.pdf-330-MUC2

Genes (47): ACE2, ACSL6, ANXA13, AQP8, ATOH1, ATP2A3, AXDND1, BMP4, CA1, CA4, CDHR1, CEL, CFTR, CRIPTO, CST1, DDC, FCGBP, FGFR4, FOXA2, GUCA2A, HEPACAM2, HES6, HORMAD1, HOXA13, HSD11B2, IHH, KDM5D, LRRC19, LY6G6D, MUC17, NAT2, NR1I2, NXPE4, PNLIPRP2, PPP1R1B, PRSS3, PYY, REG1B, RNF43, SATB2, SLC27A2, UGT1A1, UGT1A8, VAV3, VIL1, XK, XPNPEP2
Column: 170289.f1.pdf-331-SLC39A5

Genes (44): ABCB11, ABCC2, AKAP9, ARSL, CAPN6, CETP, CKMT1A, CNTNAP2, CYP2J2, DLX1, EPB41L4B, F11, FFAR4, GAL, GIPC2, GMDS, GPR160, HOXD13, IL17RB, ITGA6, JCHAIN, KCNIP2, KLF4, MOGAT3, MYO1A, MYO7B, NKX2-3, NXPE1, PCCA, PIGR, PIP5K1B, PITX1, PRAC2, PROX1, RUBCNL, SLC12A2, SLC18A1, SLC5A1, SOX8, SYNPO2, TMED6, TMPRSS2, TRABD2A, TSPAN1
Column: 170289.f1.pdf-332-RNF186

Genes (47): A1CF, ABCB1, ADCYAP1, ADGRG7, ANG, ARHGAP27, BCAN, BEST2, BTNL8, CA12, CCDC183, CEMIP, CHD7, CHGA, CHP2, DDAH1, DNASE1L3, EDN3, FAIM2, FAR2, FREM1, GIPR, GPRC5D, GUCA2B, KALRN, KBTBD11, L1TD1, LRATD1, MRAP2, MYLK, NOS2, PARM1, PRLR, PTGER4, RBP4, RETREG1, RNASE4, SEL1L2, SLC13A2, SLC1A7, SLC3A1, STARD10, SYT7, TESC, TMEM54, TPSG1, USP9Y
Column: 170289.f1.pdf-333-CYP4F2

Genes (41): AIF1, AMACR, ASPA, CAB39L, CALHM4, CD6, CES2, CHN2, CKB, CLDN15, DSEL, EML6, FABP6, FGGY, FOXC2, GABRA2, GALR2, GRIA4, HOXB9, HOXD10, HSD17B3, JPH1, MYOCD, NEK3, NOTUM, PER2, PKHD1L1, PTPRN2, PTPRO, RFFL, RHAG, RPL3L, RTP3, SLC26A2, SRRM3, STPG4, TF, TMEM151B, TRARG1, WNK2, ZBTB7A
Column: 170289.f1.pdf-334-APOB48R

Genes (44): AFF2, AKAP1, ALG2, ARHGAP20, BCL11A, C6orf15, CA10, CDH8, CSHL1, DIAPH2, ENPP3, FGD2, FMO5, GRTP1, HNMT, HR, IDI2, IL1B, KLK1, LAMA4, LRRC66, MAG, ME1, MINK1, MS4A5, MTUS1, NFATC1, PAH, PBLD, PHACTR1, PIGZ, PRPH, RBM26, RNF6, SEMA4G, SIRT5, SLC52A1, TCF21, TMCC2, TMEM253, TMEM259, TRIB3, VXN, WDR59
Column: 170289.f1.pdf-335-LOC572558

Genes (46): ADGRE2, AKR7A3, ALDH1B1, ANGPTL1, AQP8, ART3, ASB9, C8orf74, CACNB4, CCL23, CDC42, CDC42SE2, COL6A1, DNAJC12, EREG, FRYL, GCG, GLRX, GNAI1, KANK4, KCNE3, L3MBTL1, MFAP2, NDFIP2, NEDD9, NR1H4, NRXN1, PLP1, PPP2R2C, PRDM16, PRDM8, PREP, PROSER1, RADX, REPS2, RLIG1, ROBO1, SLC30A10, SLC51A, STK33, TCF3, TLCD4, UGT1A6, UGT2A3, VSTM2A, ZNF511
Column: 170289.f1.pdf-336-IRX4

Genes (47): ADH1B, ADH1C, AGMO, AHNAK2, BMP3, BMX, C7, CDH19, CKB, DHRS9, DNAAF9, DNM3, DPP10, FADS2, FBXO27, FGL2, GNG13, GUCA2B, HIPK2, IL1R2, KCNV1, KRTDAP, LGI4, LRRN2, MAMDC2, NEXMIF, NHERF4, NTRK2, PCDHGA1, PCDHGA3, PCSK2, PIK3CD, PTGDR, RCOR2, RGS13, RNF220, SCN7A, SERPINI1, SNAI1, SORCS1, SPARCL1, SPIB, SVOPL, TEX11, VPS53, WSCD1, ZNF525
Column: 170289.f1.pdf-337-SLC25A34

Genes (45): APLF, ARHGEF4, ATP1A2, BMP5, CA2, CAPN13, CDH23, CES2, CES3, CSF1R, CYB5B, FXYD3, GPT, HEPACAM2, HHEX, ITM2C, KDM5D, LYVE1, MAOA, MAPK8IP1, MID1, MOGAT2, NXPE4, OTOR, PALLD, PCDH9, PCK1, PCLO, PLAC8, PTPRS, RFLNB, RIMKLB, RNF148, SCIN, SCUBE2, SLC26A2, SLC7A11, SOX10, TUBAL3, UGT1A8, UGT2B17, XKR4, ZNF134, ZNF483, ZNF75A
Column: 170289.f1.pdf-338-OSTBETA

Genes (45): ABI3BP, ADAMTSL1, AMPD1, ANGPT2, B4GALNT4, CACNA2D2, CKMT1A, CRHBP, DBN1, DEFB1, EYA2, FABP1, FRMD1, FRZB, GCNT3, GFRA1, GRIA3, GRIN2A, HAPLN1, HAPLN3, HHLA2, KCNE2, MFGE8, MIB2, NAP1L2, PCDH19, PCDH20, PDE6A, RCAN2, RDH5, RFX6, SCARA5, SCN9A, SF3B3, SLC17A4, SLC38A4, SPATA17, SULT1B1, UGT1A1, UPP1, VILL, WFDC2, ZBTB7C, ZFP37, ZZEF1
Column: 170289.f1.pdf-339-CNTN3

Genes (47): ALKAL2, ANK2, B3GALT5, CACNA1H, CCDC68, CDKL1, CEACAM1, CELA3B, CHL1, CLCN4, DLG4, DOCK4, ENTREP2, ETHE1, EXD3, FBLN1, GFRA2, GRIK2, HES5, IGFBP2, KIF16B, KLF4, LDHD, NFATC1, PAPSS2, PCBP3, PCSK1N, PHLPP2, PMFBP1, PRSS36, PTMS, RASGEF1A, SH2D6, SLC16A9, SMO, SPINK2, SPMIP6, TENT5C, TFDP1, THRB, TMEM178A, TMEM72, TMT1A, TNFRSF17, TTC23, USP7, ZNF662
Column: 170289.f1.pdf-340-B4GALNT2

Genes (48): BCHE, C1orf115, CCDC18, CCDC88A, CCNB3, CDKN1C, CFAP97, DCN, DHRS7C, DPT, DSC2, DSCAML1, ENHO, ETFDH, FGF9, FMO5, FTH1, GPD1L, GSN, HELZ2, HMGCS2, HTR4, IQCN, KIAA0319, KLRB1, KRT20, LIFR, MMP17, MRE11, MYO1A, NDUFAF4, PDGFRA, PHGR1, PPP1R12B, PRKAR2B, PRKG2, PTGER4, RBM47, SGK1, SIGLEC1, SLC1A7, SMIM14, SQOR, SRPX, SYDE1, TCEA2, TLCD4, ZBTB1
Column: 170289.f1.pdf-341-TMEM171

Genes (47): A1CF, AVIL, BCAS3, BMP2, BMP2K, C2orf72, CD36, CDC14A, CLU, COMMD1, CORO2B, DCAF8, DNAI4, DST, ECI2, FGD1, FOXA1, GPA33, HADH, JAG1, KRT24, L3MBTL3, LARGE2, LPAR1, MAF, MALL, P2RY1, PDAP1, PDE9A, PGCKA1, PIR, POLR3G, PPP4R3B, PTPRZ1, PWWP3B, RETSAT, RHOF, SCNN1B, SFRP1, SLC35A1, SOS2, SSPN, STOX2, SULT1A3, TCEA3, TMEM25, USP2
Column: 170289.f1.pdf-342-FAM55A

Genes (43): ACADS, AP5Z1, ASAP3, CDK3, CLMN, CNNM2, CNNM4, DPY19L1, EIF4E3, ELOVL6, ENDOD1, FA2H, GATM, GLTP, GNA11, L1CAM, LANCL3, LRRC75A, LTBP4, MAB21L3, MACROD1, MTM1, NAAA, NQO1, NT5DC1, PDE4DIP, PGM1, PLCD3, PLIN1, PRIMA1, PTGDR2, PTP4A1, SAMD13, SATB2, SDCBP2, SHROOM3, SLC22A5, SLC36A1, SMN1, TDP2, USP22, ZFP3, ZNF280C
Column: 170289.f1.pdf-343-TNNT1

Genes (44): ADH1A, ALDH6A1, ANO10, APPL2, ASCC3, ATP10A, BCL2L15, C6orf136, CCNB1IP1, CYP1A1, EPM2A, FAM107A, FAM149A, FLNB, FZD5, GALM, GLIPR2, HES6, IDH3A, IRAG2, KBTBD11, KLF8, LETM1, LGALS2, MAPT, MOCS1, NGEF, NPC1, PAQR3, PEX26, PRDX6, PRRT3, PSMG4, PTGS1, RAVER2, RESF1, SEZ6L2, SHD, SLC18B1, SLC35D1, SLC44A1, SRGAP2C, STMN3, VGF
Column: 170289.f1.pdf-344-CPT2

Genes (45): ABCA5, AKAP9, ATOH8, BCL2, CBX7, CDS1, CUL4A, DAPK2, DGLUCY, FKBP5, GBA2, GLCCI1, GLOD5, GPR34, ICOSLG, IQCH, KATNA1, LIMA1, LRRC56, LTA4H, MIER3, MRPL35, MXD1, MYO1D, NHSL1, NPY, OSBPL1A, OSBPL7, PAQR8, PCDHA6, PDSS2, PGAP4, PLD1, PPARGC1A, PPIL3, RBKS, SLAMF7, SRI, STAP2, SULT1A4, TST, UQCRC1, ZDHHC14, ZNF235, ZNF512B
Column: 170289.f1.pdf-345-SYNE1

Genes (49): ABHD3, ACAT1, ACSF2, AIFM3, ASNS, ATG4A, BCAR3, CALM1, CAPN5, CDC14B, CHODL, CMAS, CYP2E1, DACT2, DLL1, EIF1B, ENY2, FLNC, FRYL, GDPD5, GGACT, GREB1, HIBCH, IFRD1, LRMDA, LRRC3B, LRRFIP2, MPC1, MTRF1L, MTUS1, PARVB, PKN1, S100A14, SCGB2A1, SHPK, SLC26A6, SLCO2A1, SMU1, SSBP2, ST7L, STRADB, TLCD3A, TMED8, TP53I3, TRPM4, TSC22D3, UGP2, VSIG2, VWA5B2
Column: 170289.f1.pdf-346-CASD1

Genes (47): ABHD15, ACAD9, AFDN, AGFG2, APLP2, BDH1, CABLES1, CCNE2, CHCHD7, CHRNA5, CRIPTO, CTDSPL2, CTSD, CYRIB, FAM50A, FASTKD3, FGGY, FURIN, IMPDH2, ITGA7, KDM2A, KLHL34, LIG3, LTN1, MAP2K5, MPZL3, PEX12, PIGS, PLA2G12B, PLEKHF2, PPIP5K1, PTGR3, RBBP8NL, RNF10, ROPN1, RXRA, SERPINB1, SLC44A2, SLC7A1, SPIDR, SRSF4, STAG3, TARBP1, TMC6, TMLHE, TTC13, ZNF710
Column: 170289.f1.pdf-347-MFAP4

Genes (43): ABLIM1, ACE2, ARV1, ATAD2, ATAD5, ATOSA, BCAP31, BMP4, BRCA2, CCDC32, CD59, CETN2, CFAP44, CPEB3, CYP4F3, DAP, DMXL2, DPH6, DPP8, FAM111A, FGFR4, GINS1, IFI27L1, IGHMBP2, JADE2, MAP7D2, MBD5, MRPL13, OPCML, PEX11A, RAB3D, RBL2, SLC12A2, SLC9A8, SNX12, SYPL1, TDRD7, TOP6BL, TPD52L2, TRANK1, XDH, ZBTB26, ZNF830
Column: 170289.f1.pdf-348-ST14

Genes (45): CBFA2T2, CCDC144A, CHMP4B, CMTM7, CPD, CYP2B6, DGAT2, DYNLL1, EREG, FAM110A, GCC2, HSD17B4, IL9R, ITPKB, JAG2, KCNAB2, LGALS8, MORC4, MYC, N4BP2L2, NAPRT, NCOA3, OVOL1, PACC1, PCLAF, PDIA6, PIGU, PIK3C2B, PITX2, POMP, PPP1R3D, PTBP3, RAI14, RIPOR2, RTL10, SLC15A2, SNX19, SPG11, TCF19, TEX30, WBP4, WNT7B, ZFTRAF1, ZNF586, ZNF816
Column: 170289.f1.pdf-349-KIAA1217

Genes (42): AFF1, AKAP11, AMIGO2, APOL2, ARHGEF28, ASCL2, ATP2C2, AZGP1, CBX2, CLIC3, COBLL1, CYFIP1, DOP1B, ELL3, ENTPD6, FAAP24, FXYD5, GPR143, GTF2H1, IFFO2, IFITM1, IFITM3, IRAK1, ITGA2, PAN3, PBX3, PPP1R3B, PURA, RAD21, RND3, SNX5, SPTY2D1, TDRKH, TIMP1, TMEM8B, TNFRSF11B, TOP1MT, TRAPPC6A, TSPAN31, UBE2D3, ZBED8L, ZNF148
Column: 170289.f1.pdf-350-RAPGEFL1

Genes (46): ABCC2, ABCC6, ACSL6, ATP5IF1, BBC3, BKGD, CAPG, CATSPER2, COL1A1, CXCL1, CXCL3, DTX3L, ENC1, FARP1, GARIN1A, GRHL1, GRM8, LCMT2, LY6G6D, NECTIN4, PABIR3, PADI1, PDK4, PNPT1, PPM1H, PTP4A3, RELL1, RNF43, SCCPDH, SDR16C5, SEMA4A, SERINC5, SLC27A2, SMAD7, SNTB1, SPATA2, TANK, TATDN1, TGFBR3, THNSL2, TMED3, TMEM62, TRANK1, UHMK1, VPS50, ZC3H12A
Column: 170289.f1.pdf-351-MUC4

Genes (47): ABCG2, ACOT4, ADH1B, AGT, AKR1B10, AQP3, ARHGEF40, ARL4C, CACNA1D, CD14, CDH3, CFB, CHP2, CLDN1, CRIM1, CTSH, CWH43, DGKH, DHRS11, DHRS9, FBP1, FRA10AC1, GCNT2, GNE, HSD17B2, IGFL4, IL1R2, LAMP3, NF1, NFKBIZ, PHF11, PKIB, PLA2R1, PLAC8, PROM2, QNG1, SERTAD4, SLC4A4, SOWAHB, SYTL2, TLE4, TNFSF15, TRIB1, TTC39B, UGT2B15, ZNF776, ZSCAN29
Column: 170289.f1.pdf-352-STK39

Genes (49): ABCA8, AHCYL2, AKAP19, ARHGAP44, ARL14, CA12, CA2, CCDC68, CEACAM1, CES2, CES3, CKMT1A, EYA2, FABP1, FXYD3, GCNT3, GPR15LG, GPT, HHLA2, HIGD1A, HPGD, KIF16B, KLF4, LDHD, LRRC19, MAOA, MOGAT2, NR3C2, NXPE4, PADI2, PAPSS2, PCK1, PLCE1, RDH5, SCGN, SCIN, SLC9A2, STMN2, SULT1A2, SULT1B1, TMT1A, TSPAN7, TTC23, TUBAL3, UGT2B17, VILL, ZBTB7C, ZNF575, ZZEF1
Column: 170289.f1.pdf-353-AGPAT9

Genes (47): A1CF, AP5Z1, ASAP3, BMP2, C2orf72, CLDN23, CPM, DENND2A, DSC2, ECI2, ELOVL6, ETFDH, ETHE1, FMO5, FOXA1, GPA33, GPD1L, HADH, KRT20, KRT24, LPAR1, MALL, MMP28, MYO1A, MYOT, NR5A2, PGCKA1, PPID, PPP2R3A, PRKAR2B, PTP4A1, RBM47, RETSAT, RHOF, SGK1, SLC1A7, SMIM14, SQOR, SRPX, SULT1A1, SULT1A3, TCEA3, TLCD4, TMEM171, TSPAN1, UGDH, USP2
Column: 170289.f1.pdf-354-FAM46C

Genes (44): ALDH6A1, ANO10, APPL2, C6orf136, CDS1, CLMN, CNNM4, CPT2, EIF4E3, FA2H, FAM107A, FAM149A, FAM47E, FKBP5, FLNB, FZD5, GALM, GBA2, GLIPR2, GLTP, GNA11, IDH3A, KBTBD11, LETM1, LIMA1, LRRC75A, MTM1, MXD1, MYO1D, OSBPL7, PEX26, PGM1, PLCD3, PRDX6, RUNDC3B, SAMD13, SDCBP2, SHD, SHROOM3, SLC35D1, SLC44A1, SPPL2A, TDP2, USP22
Column: 170289.f1.pdf-355-GOLM1

Genes (47): ABHD3, ACAT1, ADGRG6, AMIGO2, ATG4A, BCAR3, BDH1, CALM1, CAPN5, CASD1, CBX2, CLIC3, CMAS, COL18A1, DGLUCY, DMAC2L, FOXO1, FXYD1, GLCCI1, GLOD5, GRHL2, HIBCH, JAG2, LRRFIP2, MPC1, MRPL35, MTUS1, MYC, PACC1, PAQR8, PCDHA6, PDSS2, PLD1, RAI14, S100A14, SGK2, SHPK, SLC12A2, STAP2, TEX30, TNFRSF11B, TOP1MT, TP53I3, TPD52L2, TST, UGP2, UQCRC1
Column: 170289.f1.pdf-356-C9orf125

Genes (43): ABCA8, ABCG2, ADH1C, ANGPTL1, BGN, BMP3, CCL23, CDH19, CDH3, CEMIP, CHP2, CLDN1, COL11A1, COL1A2, CWH43, CXCL8, DPP10, FOXQ1, GNG13, KANK4, KCNV1, LGI4, MMP7, NEXMIF, NHERF4, NR1H4, NRXN1, PCSK2, PHLDA1, PPM1H, PTGDR, PTP4A3, RGS13, SCN7A, SLC30A10, SLC51A, SNTB1, SORCS1, SVOPL, SYNE2, TEX11, UGT2B15, VSTM2A
Column: 170289.f1.pdf-357-COL1A1

Genes (43): AKAP19, AKR1B10, ATP1A2, BMP5, BMX, CA12, CACNA2D2, CAPN13, CNTN3, CRHBP, DEFB1, DHRS11, ESM1, ETV4, FRMD1, GRIA3, GRIN2A, HEPACAM2, KCNE2, LRRN2, NAP1L2, NFE2L3, PCDH19, PCDH20, PCDH9, PDE6A, PDPN, RFX6, RUNDC3B, SALL4, SCUBE2, SLC17A4, SLC26A2, SLC38A4, SLC7A5, SOX10, TGFBI, TIMP1, TRIB3, UGT1A1, UGT1A8, WFDC2, WSCD1
Column: 170289.f1.pdf-358-C7

Genes (46): ADAMTSL1, ALKAL2, ARHGAP44, ARL14, B4GALNT2, BCHE, C1orf115, CDC25B, CDKL1, CELA3B, CPM, DHRS7C, DSCAML1, ENHO, ENTREP2, EXD3, FGF9, FXYD1, GFRA1, GFRA2, GPR15LG, GRIK2, HAPLN1, HES5, HMGCS2, IGFBP2, IQCN, KIAA0319, LIFR, LRP8, LRRC19, PADI2, PDGFRA, PHGR1, PHLPP2, PPP2R3A, PRKG2, SH2D6, SIGLEC1, SLC4A4, SPINK2, SPMIP6, THRB, TMEM72, USP7, ZNF662
Column: 170289.f1.pdf-359-AMPD1

Genes (45): ACVR1C, AHCYL2, AVIL, BCL2L15, BMP2K, CD36, CDC14A, CDK3, CLU, CNNM2, CORO2B, DCAF8, DNAI4, F13A1, FABP4, FXYD5, FZD9, GATM, IRAG2, KLF8, LANCL3, MAB21L3, MAPT, MOCS1, MRGBP, MTHFD1L, NAAA, P2RY1, PDE4DIP, PLIN1, PPID, PRIMA1, PSMG4, PTGDR2, PTPRZ1, PWWP3B, S100A11, SATB2, SELENBP1, SGK2, SLC22A5, SLC36A1, SMOX, TEAD4, ZFP3
Column: 170289.f1.pdf-360-FAM55A

Genes (46): ACSF2, AFF3, AIFM3, AKAP7, ATOH8, ATP10A, BCL2, CCN4, CCN5, CITED2, CPT2, DACT2, DAPK2, DENND2A, DHRS9, DMAC2L, ETFDH, FAM47E, FJX1, GLTP, KIF5C, LRRC3B, MIER3, MMP28, MPC1, MTHFD2, NKX2-3, NPY, OSBPL1A, PLCD3, PPARGC1A, PPARGC1B, RIPK2, ROPN1, RUNDC3B, SLC9A2, SSBP2, STAG3, SULT1A1, SULT1A2, TMEFF2, TNFRSF13B, TP53INP2, TRPM4, ZNF575, ZZEF1
Column: 170289.f1.pdf-361-RHBDF2

Genes (40): ADH1B, CA7, CNTFR, EDN3, ENTPD5, EPB41L3, FAM107A, FUCA1, GNA11, GPAT3, GPM6B, GPT, GREM2, HHLA2, KCNIP4, KLF4, KRT24, LDHD, MAL, MATN2, NAAA, NEDD4L, NR3C2, OGN, OTOP2, PDK4, PHLPP2, PLAC9, PLCD1, PLPP1, PMP2, PRPH, RDH5, SCIN, SRPX, TCF21, TMEM100, UGP2, UGT1A10, VIP
Column: 170289.f1.pdf-362-LGI1

Genes (45): ABAT, ACE2, ACHE, ACSL6, ASCL2, BEST2, BEST4, CA1, CA4, CAB39L, CFD, CLCA4, CLEC3B, DHRS9, DNASE1, EIF2S2, EREG, FGGY, GNG4, GPR143, GRM8, HPGD, HSD11B2, KRT23, LY6G6D, MAP7D2, MS4A12, MT1M, PCOLCE2, PI16, PIPOX, PLA2G12B, PYY, REEP1, REG4, RNF43, RUBCNL, SCNN1B, SLC13A3, SLC1A7, SLC25A34, SPINK5, TFF1, TMIGD1, XPNPEP2
Column: 170289.f1.pdf-363-FLJ21511

Genes (46): ABCG2, ALYREF, APBB1, BEST4, BTNL8, C11orf86, CCDC102B, CDA, CDCA8, CELA3A, CHP2, CLN6, CRYBA2, CYBRD1, DGCR8, DNAJC3, DPEP2, EMC1, ENPP6, FBXO16, FEV, FOXM1, HCAR3, HRCT1, HSD17B2, IQGAP3, LGALS2, LMNB2, MAGEA3, MAGEA6, NME3, OLFM1, PKNOX2, PLEKHG2, PYY, RAB9B, SAA1, SDCBP2, SFSWAP, SLC15A1, STMN2, SYNE1, TAF13, TPH1, YKT6, ZNF568
Column: 170289.f1.pdf-364-OSTBETA

Genes (48): ABI3BP, ACVR1B, ALKAL2, B2M, CA7, CAMKK2, CBX5, CDH19, CELA3B, CHAF1A, CHGB, CLIP3, CTSW, CXCL5, DPP10, DSEL, E2F1, FAAP100, FIGN, GNB1, GPAT2, GPR153, GPRC5B, GUCA1B, GZMK, HTR4, HYCC2, IL16, INSM1, LRRK2, LRRN2, MESP2, NEXMIF, PKP4, POLDIP2, POR, PPTC7, PRKAA2, PRRC1, QSER1, SECTM1, SLC26A2, SLC35E1, SLC6A13, SLCO2B1, SOSTDC1, SPTLC3, TMEM72
Column: 170289.f1.pdf-365-TRIO

Genes (43): ANP32A, AQP9, ARF5, ATP6V0B, ATRIP, C1QTNF12, CCL2, CD1D, COX15, DPP4, DPT, DPYD, GPM6B, H1-2, HACD3, HACL2, HMOX1, HSPA4, ILF3, LAMA2, LBR, MAGEA2, MGP, MYOT, NLGN4X, PAK6, PASK, PCDH19, PCDH9, PLP1, PPP4C, RGS2, RPS6KB2, RTN1, SCN7A, SDC3, SERPINE1, SLC25A1, SNX8, SPIB, TUSC3, WDR46, WSCD1
Column: 170289.f1.pdf-366-HHLA2

Genes (48): ACLY, ADGRL2, ARHGAP20, ATAD3A, BAG5, BCHE, CGN, COMP, ECRG4, EYA2, FGF9, GATAD2A, GNG11, GUCY1A1, H2AX, HDGFL3, HMCN1, IL1R2, INTS6, IQGAP1, KCTD5, KIF16B, KIF18B, LY9, MAGEA12, NEU4, NEURL3, NRXN1, PHPT1, PIEZO1, PRR5, RAB14, RBP5, RHOF, RPS27A, SCGN, SEMA3E, SET, SNU13, SOD2, TIPRL, TMEM222, TPK1, UHMK1, VIL1, VIPR1, ZNF124, ZNF75A
Column: 170289.f1.pdf-367-MEP1A

Genes (48): AHRR, AIF1, APLP2, ATG7, CD14, CD300A, CDCA7, CHL1, CLEC10A, CPNE3, DNAAF9, EIF1AX, EMCN, ESR1, FAM110B, GAS1, HNRNPC, IDH3A, IL1R1, MFAP4, MLXIP, MRPS5, NCF4, NDUFV1, NOL9, NOVA1, PAMR1, PCDH7, PDE7B, PGAM1, PPIB, PRR11, RAB8A, RNF213, S100A8, SAMD9, SDC1, SFMBT2, SLC17A4, SRPX, TBC1D22A, TFAM, TIMM13, TRIM14, UPP1, USP1, WTAP, ZNF791
Column: 170289.f1.pdf-368-DDOST

Genes (47): APPL2, BCAT1, C1S, C5orf46, CCL18, CCL28, CCNYL1, CNTN1, DES, DNASE1L3, EBF1, EPPK1, FAM20A, GGA3, HIP1, HIPK2, HLF, HSD11B1, HTR2B, IFRD2, KCNIP2, KEAP1, LRRC19, MIB1, MMP2, NAP1L4, NFIA, NKX2-3, NUCLEOLIN, OTUB1, PADI2, PDE6A, PLA2G10, PMP22, PROK2, PTPRC, RCAN2, RNASEK, SLC38A1, SLC39A3, SRSF3, ST14, TNFAIP6, TRIM25, U2AF1, WIPF1, ZC3H7A
Column: 170289.f1.pdf-369-PDPK1

Genes (48): ADAM28, AK4, ARPC5L, BAHCC1, BCL2A1, BRI3BP, CAMK2N1, CCDC68, CLIP4, CNN1, COL14A1, CTBP1, DRC11, EIF3B, ELOVL6, FBXO9, GALNT12, GIMAP7, GJB2, GREM1, HNRNPA3, HPSE, ISM1, ITGA8, ITPR1, LRFN4, MAFB, MAGT1, MATN2, MCM7, MTDH, MXI1, NDUFA11, NNMT, NSD2, PAQR5, PDE5A, PWP1, RGCC, SART3, SCD5, SFRP2, SOX10, SPEG, SSPN, SSR1, YIF1A, ZDHHC12
Column: 170289.f1.pdf-370-RERG

Paper: PMC4060771 (part 4 of 9)
